Source: Rummagene, which extracts columns of genes from supplementary tables. Genes are given as human symbols even where the study used another organism, and not in the table's order.

Genes (9): PDGFRA, DDR1, FGFR3, IGF1R, INSR, PDGFRB, EPHA2, ERBB3, AXL
Column: MOL2-17-964.pdf-4-ERBB2

Genes (6): FGFR3, ERBB3, INSR, IGF1R, PDGFRB, PDGFRA
Column: MOL2-17-964.pdf-5-ERBB2

Paper: PMC10257427
